Gene lists read by software from the paper's tables and supplementary files (Rummagene). Names were converted to human gene symbols, whatever the organism studied; row order is not kept.

Genes (8): DUSP1, TFF3, ALAS1, CYP7A1, GSTA1, MMD2, ESM1, GADD45G
Column: pone.0067342.s003.docx-0-Protein
Caption: Specific primers were designed using integrated DNA Technology primer design software (Oligo Perfect™ Designer) (**Table S1**)  Sequence of the forward and reverse primers for RT-PCR analysis from liver samples. All primers created with the DNA Technology primer design software (Oligo Perfect™ Designer).(DOCX)  Click here for additional data file

Paper: PMC3706549
